Gene lists read by software from the paper's tables and supplementary files (Rummagene). Names were converted to human gene symbols, whatever the organism studied; row order is not kept.

Genes (6): B2M CD274 HLA-A HLA-B HLA-C IFNGR1
Column: 41467_2024_47433_MOESM1_ESM.pdf-61-PAKi

Genes (8): B2M CD274 HLA-A HLA-B HLA-C IFNGR1 TAP1 TAP2
Column: 41467_2024_47433_MOESM1_ESM.pdf-62-PAKi

Genes (5): IFI27 IFI44 IFI44L IFNA2 IFNB1
Column: 41467_2024_47433_MOESM1_ESM.pdf-63-PAKi; 41467_2024_47433_MOESM1_ESM.pdf-64-PAKi

Genes (19): B2M CD274 CXCL10 GAPDH HLA-A HLA-B HLA-C IFI27 IFI44 IFI44L IFNA2 IFNB1 IFNGR1 MAVS MT-CO1 MT-CYB MT-ND5 MT-ND6 TRAF6
Column: 41467_2024_47433_MOESM1_ESM.pdf-65-Target

Genes (777): AACS ABCB1 ABCB6 ABCC9 ABCF1 ACAA1 ACAD8 ACBD3 ACO2 ACP2 ACTA2 ACYP2 ADAM19 ADAM28 ADAMDEC1 ADAP1 ADAP2 ADCY7 ADGRG6 ADGRL1 ADIPOR2 ADNP2 ADORA2B ADSL ADSS2 AGAP2 AGBL2 AGFG2 AIF1 AKAP5 AKR1A1 AKR1B1 AKTIP ALDH1B1 ALDH3B1 ALPK3 AMOT ANAPC1 ANK1 ANOS1 ANXA5 AP1S2 APOBEC3G APOBR APOD APOE APP ARAP1 ARHGAP11A ARHGAP15 ARHGAP32 ARHGAP45 ARHGDIB ARHGEF3 ARID5A ARPC2 ARPC3 ARPC4 ARRB1 ASPH ATAD2 ATP1A1 ATP6V0D1 ATP6V1C1 ATP9A AUNIP B2M B4GALT6 BASP1 BATF BBS9 BCAN BCAT1 BCL7A BEX3 BICD1 BIN1 BIRC5 BMAL1 BMS1 BOP1 BRCA1 BST1 BTBD3 BUB1B BYSL BZW2 C11orf21 C2CD2L C3orf52 C8orf33 CAMSAP2 CAPN3 CARHSP1 CARMIL1 CASP7 CASP8 CASS4 CBX1 CBX3 CCDC28A CCL4 CCN4 CCNB1 CCR5 CCT6A CCT7 CCT8 CD1D CD226 CD27 CD300A CD4 CD53 CD68 CD84 CDC25A CDC45 CDC6 CDC7 CDH19 CDK2 CDK2AP2 CDKN3 CEBPD CEBPZ CELSR2 CENPF CENPI CEP170 CFLAR CHAF1A CHAF1B CHRNB1 CHST7 CIT CITED1 CLCN4 CLK4 CNOT4 COL9A2 COLGALT2 COMMD9 COPA CORO1A CORO2B COTL1 COX7A1 CPED1 CPNE3 CREG1 CRIPT CRLF3 CRYAB CS CSF1 CSNK2A1 CSPG4 CSRNP2 CSRNP3 CST3 CTSD CTSV CTSW CUBN CUL4B CXCR3 CXCR6 CYB5R4 CYBA CYCS CYFIP2 CYRIA CYTH1 CYTH4 DAAM2 DARS2 DEF6 DENND1C DENR DGKI DGLUCY DHRS1 DHRS11 DHRS3 DHX32 DHX58 DIMT1 DKC1 DLGAP1 DLL3 DNAAF5 DNAJC15 DNASE1L3 DOK3 DOK4 DOP1A DRAM1 DRAP1 DROSHA DSCC1 DSE DSP DTL DUSP2 DYSF DZANK1 E2F1 E2F4 ECD ECT2 EDC3 EFNA5 EFR3B EIF2S3 EIF3B EIF3D EIF3E ELL2 ELOVL2 EMC2 ENAH EPHA5 EPRS1 EPS8 ERCC5 ERMAP ESRP1 EVL EXO1 EXTL1 FAM222B FAM50A FAS FASN FASTKD5 FBP1 FBXL15 FCGRT FDX1 FEN1 FEZ2 FGD1 FGD6 FKBP14 FKBP15 FKBP1A FKBP1B FOXM1 FPGS FRMD4B FRZB FTL FTSJ1 FUCA1 FXR1 FXYD1 FZD2 FZD9 GADD45B GALNT6 GALT GAR1 GART GAS6 GBP2 GCAT GCH1 GCHFR GCLM GCNT1 GDF11 GFPT2 GGCT GJC1 GLI3 GLO1 GLRX GMIP GMPS GNAI2 GNB5 GNLY GOLPH3L GPM6B GPR132 GPR19 GPSM2 GPX1 GPX7 GRAMD1B GREB1 GRK2 GSTA4 GTF3C4 GYG2 GYS1 H2AZ1 HAS2 HAT1 HBEGF HEATR1 HEPH HERPUD1 HIP1 HLA-C HLA-DMA HLA-DMB HLA-DOA HLA-DPA1 HLA-DPB1 HLA-DQB1 HLA-DQB2 HLA-DRA HLA-DRB1 HLA-E HLA-F HMG20A HMGCR HMGXB4 HMMR HOXB5 HPS4 HSP90AB1 HSPA1L HSPA2 HSPA4 HTATSF1 IARS1 IARS2 ICAM2 ICAM3 ID2 IFITM1 IFT56 IGF1R IGF2BP2 IGF2BP3 IL10RB IL15 IL32 IL4R IPO5 IQGAP2 IRF1 IRF2 IRF3 IRF8 IRS2 ISYNA1 ITGA4 ITGAL ITGB2 ITGB4 ITGB7 ITM2B KBTBD2 KCNMB1 KDM8 KIF20A KIF23 KIF4A KIFC1 KIT KLHL7 KMO KPNA2 LACTB2 LAIR1 LAPTM4B LAPTM5 LARS1 LBH LCP1 LCP2 LDHB LDLRAD4 LEPROTL1 LGALS9 LIMD1 LLGL2 LPIN2 LRP12 LRP6 LSAMP LSP1 LUZP1 LY75 LY86 LYL1 LYN LYPLA1 LYRM1 MACIR MAD2L1 MAFB MAN1C1 MAP2K3 MAP4K1 MAPK13 MAPKAPK3 MATCAP2 MATK MCAM MCM4 MCOLN3 MCUR1 MDH1 MDH2 MED20 MELK MET METAP2 MFGE8 MGMT MID1 MITF MKNK1 MMP16 MMP17 MMP2 MOB1A MORC2 MORC4 MORF4L2 MOSPD1 MPC1 MPPED2 MRPL15 MRPS28 MSH6 MTERF3 MTUS1 MYC MYCL MYD88 MYL12A MYLK MYO10 MYO7A MYOM2 NAA35 NAAA NADK NAGK NAP1L1 NARS2 NAT1 NAV2 NCAPG2 NCBP2 NECAP2 NEDD4L NELL1 NFATC3 NFIL3 NFKBIA NFKBIB NHERF1 NIPA2 NKRF NMI NNT NOD2 NOL11 NOP16 NPC2 NPM1 NR1D2 NR1H3 NR4A1 NRSN2 NT5DC3 NUBPL NUDT18 NUP153 NUP155 NUP205 NUPR1 OASL OGFR OGFRL1 OPLAH OSBPL1A OSTF1 P2RX1 P2RX4 P3H4 P4HA1 P4HTM PACSIN2 PAK1 PAK1IP1 PALB2 PAX3 PBK PCDHB11 PCGF2 PCSK7 PDE6B PDLIM2 PEG10 PES1 PEX5 PFKM PGAP1 PGAP3 PHACTR1 PHF11 PHLDA1 PHLPP1 PILRA PIR PJA1 PKNOX2 PLA2G15 PLCB4 PLCG2 PLD3 PLIN2 PLK3 PLP1 PLXNA2 PLXNB3 PODXL2 POLA1 POLD2 POLD4 POLR1C POLR2F POLR3B POMT2 PPIP5K1 PPM1D PPP1R11 PPP2R3A PPP3CC PRC1 PRDX1 PRF1 PRKD1 PRKG1 PRMT5 PRODH PRR5L PSD4 PSMB10 PSMB7 PSMB8 PSME1 PSPH PTCD2 PTGDS PTK2 PTK2B PTPN13 PTPN14 PTPN18 PTPN22 PTPN7 PTPRE PTPRN2 PTRH2 PUM3 PUS7 PWP1 PWP2 PYCARD PYGL QTRT2 RAB20 RAB3B RAB6B RAC2 RAD21 RAMP3 RANBP9 RARRES1 RASSF1 RASSF8 RBBP7 RBKS RELB RFC3 RGS19 RGS20 RHOG RHOH RIN3 RIPK4 RNASE6 RNASET2 RNF130 RNF2 ROGDI RPL39L RPS6KA1 RRAGA RRP15 RRS1 RUVBL1 RXYLT1 RYR1 SARAF SCAPER SCARF1 SCG5 SEMA6A SGCD SH3BP2 SH3TC1 SH3TC2 SHISAL1 SHQ1 SIDT1 SIPA1 SIRT4 SIT1 SKA1 SKAP1 SKIC8 SLAMF1 SLC16A1 SLC16A4 SLC19A2 SLC25A16 SLC25A23 SLC25A32 SLC25A38 SLC28A3 SLC29A3 SLC2A6 SLC2A9 SLC37A1 SLC49A3 SLC6A8 SLC7A1 SLC7A5 SLC7A7 SLC8B1 SLC9A7 SMAGP SMCO4 SNCA SORT1 SOX10 SOX9 SP110 SP140L SPAG1 SPATS2 SPDL1 SPI1 SPINK5 SPN SRGAP3 SRGN SRPK1 SRPK2 SSH3 ST13 ST3GAL4 STARD8 STAT4 STEAP1B STIMATE STK3 STRAP STX4 STXBP6 SULT1A1 SUV39H1 SUV39H2 SYK SYNE1 SYNGR1 TAF12 TAF4B TANK TARS1 TBC1D16 TBC1D17 TBC1D2 TBXAS1 TCEAL4 TCEAL9 TCIRG1 TEAD1 TEX10 TFAP2A TFEC TFIP11 TGS1 THOC5 TIMM50 TIPIN TJP1 TLCD3A TLE5 TMCC2 TMEM164 TMEM176B TMEM87A TMEM97 TMSB10 TNFSF12 TNFSF13 TOMM20 TOR3A TRADD TRAF3IP3 TRIB1 TRIM21 TRIM22 TRIM9 TRIP13 TSPAN12 TSPAN3 TSPAN32 TSR1 TTK TTLL12 TUFT1 TULP3 TXK TXNDC9 TYRO3 TYROBP TYRP1 TYW2 UBA2 UBA7 UBE2D1 UBE2G2 UCK2 UCP3 UNC93B1 UNG URB1 USB1 USP27X UTP14A UTP20 UTP25 VAMP5 VAMP8 VAPB VASP VDAC2 VOPP1 WASF1 WASL WBP11 WDHD1 WDR3 WDR43 WDR46 WIPF1 XKR8 XPOT YTHDF2 YTHDF3 YWHAE YWHAZ ZAP70 ZBED8 ZC2HC1A ZNF133 ZNF154 ZNF225 ZNF280B ZNF473 ZNF623 ZNF688 ZNF710 ZNF74 ZSCAN5A
Column: 41467_2024_47433_MOESM4_ESM.xlsx-RS_signature_list-Supplementary_Data_1_Treatment-induced_expression_change_profiling_can_predict_anti-PD-1_response_in_patients

Genes (14): ABL1 BCL2 BRAF CAMK2A CDK1 CDK2 FKBP1A HDAC2 LCK MDM2 PAK4 PPIA PSMB1 RRM1
Column: 41467_2024_47433_MOESM8_ESM.xlsx-top_hit_merged-Unnamed_3

Paper: PMC11015024
